Paper: PMC6883639
Source: Rummagene, which extracts columns of genes from supplementary tables. Genes are given as human symbols even where the study used another organism, and not in the table's order.

Column: 13287_2019_1472_MOESM1_ESM.docx-0-Gene
Caption: used to explore the basal and irradiated level of the photopigment molecules in MSCs [**1**]  Additional file1: Table S1. Primers for Real-time PCR
Genes (9): OPN1LW OPN1MW OPN1SW OPN3 OPN4 OPN5 RGR RHO RRH
